Paper: PMC10806268 (part 62 of 167)
Source: Rummagene, which extracts columns of genes from supplementary tables. Genes are given as human symbols even where the study used another organism, and not in the table's order.

Column: mmc5.xlsx-h_all_v2022_1_Hs_symbols-Unnamed_168
Genes (1157): AAAS, AARS1, ABCA1, ABCA13, ABCA4, ABCB11, ABCB4, ABCC11, ABCC8, ABCG1, ABHD12, ABHD17A, ABL1, ACACA, ACACB, ACAN, ACSL4, ACTN3, ACTR5, ACVR1, ACVR2A, ADAM17, ADAM23, ADGRL4, ADH1B, ADM, ADORA1, ADORA2A, ADRA1A, ADRB2, AFDN, AFG1L, AGAP3, AGPAT2, AGTR1, AHCTF1, AIF1, AJUBA, AKAP17A, AKAP5, AKR1C3, AKT1, AKT2, ALAD, ALDH3B2, ALKBH1, ALOX15B, ALPK3, ALPL, ALS2, AMFR, AMPH, ANAPC11, ANG, ANGPT1, ANK3, ANKFY1, ANKRD53, ANO6, ANXA2, ANXA8, APAF1, APBB1, APCS, APLNR, APMAP, APOD, APOH, APP, AQP1, AQP9, ARCN1, ARF1, ARHGAP1, ARHGAP11B, ARHGAP21, ARHGAP24, ARHGAP28, ARHGAP30, ARHGAP40, ARHGAP6, ARID3A, ARL1, ARL13A, ARL8A, ARSL, ASCL1, ASXL1, ATF1, ATF2, ATG3, ATM, ATP12A, ATP1B1, ATP2B3, ATP2B4, ATP5F1B, ATP5F1E, ATP5MC1, ATP5ME, ATP5MF, ATP5PF, ATP6V0C, ATP6V1A, ATP6V1D, AURKA, B3GLCT, BAD, BAG4, BAIAP2L2, BAMBI, BBOX1, BBS12, BBS2, BBS4, BCL2, BCL2L1, BCR, BIN1, BIRC3, BIRC7, BLNK, BLOC1S6, BMP1, BMP5, BMPER, BMPR1A, BRCA1, BRSK2, BST1, BTC, BTK, BTNL2, BUD31, C1QBP, C2CD3, C3, C4A, CA3, CACNA1A, CACNA1D, CACNA1G, CACNB2, CALM3, CAMK1, CAMKV, CAPG, CAPN3, CARMIL1, CASP1, CASQ2, CAV3, CCDC47, CCDC88A, CCL13, CCL16, CCL2, CCL21, CCL24, CCL7, CCNF, CCR1, CCR10, CCR7, CD14, CD177, CD180, CD1A, CD28, CD81, CD9, CDC16, CDC42, CDC45, CDCA2, CDK1, CDK19, CELSR2, CENPS, CFAP20, CFAP47, CFAP58, CHD1L, CHD3, CHD8, CHMP2B, CHMP3, CHMP4B, CHMP4C, CHMP6, CHMP7, CHODL, CHSY3, CIBAR1, CILP, CLASP1, CLCN1, CLEC4G, CLIP1, CLK3, CLNK, CLP1, CLPB, CLTC, CLU, CNIH2, CNOT10, CNR1, CNR2, CNTFR, CNTN2, CNTN4, COA8, COL15A1, COL3A1, COL4A1, COL4A6, COL6A3, COLGALT1, COPE, COPS2, COPS7B, COX5B, CP, CPB2, CPLX3, CPN1, CREG1, CRHBP, CRK, CRKL, CRYAB, CSF1R, CSHL1, CSNK2B, CSTF3, CTBP1, CTDP1, CTNNA1, CTNNB1, CTSA, CTSB, CTSL, CUL3, CX3CL1, CXCL11, CXCL16, CXCL5, CXCR2, CYBA, CYP26B1, CYP2A13, CYP2C8, CYP2C9, CYP2R1, CYP4F2, CYP7B1, CYTH2, DAND5, DAW1, DAXX, DBNDD2, DCAF15, DCLK1, DCLK2, DCST1, DCXR, DDAH1, DDIT4, DDRGK1, DDX11, DDX28, DDX3X, DDX42, DEFB103B, DEGS2, DHTKD1, DHX36, DIO2, DKK1, DKK3, DLG1, DLG4, DLG5, DLGAP5, DLK1, DNAH1, DNAJC24, DNAJC27, DNASE1L2, DNER, DNMT3A, DOCK2, DOK5, DOT1L, DPP4, DPYSL3, DRD2, DSC1, DSG4, DSTYK, DTX3, DUSP10, DUSP16, DUSP3, DUSP5, DVL3, DYNC1LI1, DYRK2, E2F3, ECM1, ECT2, EDNRB, EFNA5, EGFL6, EGR1, EHD1, EID2B, EIF2AK2, EIF2S3, EIF4G1, EIF6, ELANE, ELP4, ELP5, EMD, EMP2, ENOPH1, ENPP2, ENSA, EP300, EPB42, EPHA1, EPHA4, EPHA7, EPO, EPRS1, ERBB2, ERCC3, ERCC4, EREG, ERN2, ESR1, ESRP1, EXOC6, EXOC6B, EXOSC4, EXOSC5, EXT1, EYA2, EYA3, EZR, F11R, F2R, F2RL1, F2RL2, FABP6, FAM20C, FAM50A, FAM9A, FANCD2, FAR1, FASLG, FBXO27, FBXO38, FBXO7, FBXW11, FCER1G, FCGR1A, FCGR2B, FCN3, FES, FEZ1, FGB, FGD2, FGF13, FGF20, FGF5, FGF8, FGFR4, FKBP5, FKBP8, FLCN, FLG, FLNA, FLRT1, FLT3, FOSB, FOXA1, FOXF2, FOXK1, FOXL2, FOXO4, FTSJ1, FUT4, FXR1, FXR2, FZD5, GABRA4, GABRE, GALNTL5, GAS2L2, GAS6, GATA1, GATA5, GATA6, GBP4, GCH1, GDF7, GFAP, GHR, GHSR, GIMAP5, GIP, GIT1, GJA10, GJB5, GK2, GLRX2, GNA12, GNAI2, GNAO1, GNG12, GNG2, GNG8, GPER1, GPR137, GPR137B, GPR137C, GPR151, GPR3, GPX1, GRID2IP, GRIK2, GRIN1, GRIP1, GRK1, GRM5, GRM6, GRN, GSDMD, GSG1L, GSK3A, GSPT1, GYS2, GZMB, H2AC20, H2BC11, H2BC12L, H2BC26, H2BW1, H3-3A, H3-3B, H3C13, H3C7, H4C1, H4C12, H4C13, H4C2, HACD3, HAGH, HASPIN, HAVCR2, HCFC1, HDAC1, HDGF, HESX1, HEXA, HEYL, HGSNAT, HHEX, HIP1R, HK1, HKDC1, HLA-A, HLA-C, HLA-DPB1, HLA-DQA1, HLA-DQA2, HLA-DQB1, HLA-DRB3, HMGB2, HMOX2, HNF1B, HNRNPU, HOMER1, HOOK3, HOXA5, HOXB7, HOXB8, HPS4, HPX, HRG, HROB, HSD17B6, HSF1, HSPA5, HSPA8, HSPA9, HSPB7, HSPD1, HSPG2, HTR1B, HTR2B, HTRA1, HTRA2, HTT, HYAL1, ICOSLG, IFFO1, IFNA6, IFNA8, IFNAR2, IFNG, IFNW1, IFT140, IFT80, IFT88, IGF1, IGFBP3, IKBIP, IKBKG, IKZF3, IL10, IL15, IL1B, IL22, IL31RA, IL33R, IL36A, IL5, IL6, IL6R, ILK, IMMT, INHBB, INPP4A, INPP5E, INPPL1, INS, INSIG1, IRF5, IRF6, IRX2, ITFG2, ITGB1, ITGB2, ITGB3, ITK, ITPKB, ITPR3, JCHAIN, JOSD2, JUN, KANK2, KASH5, KCNC2, KCND3, KCNJ10, KCNJ11, KCNN1, KCTD15, KDR, KIAA1614, KL, KLHL3, KLKB1, KLRB1, KLRC3, KLRK1, KMT2A, KNG1, KNSTRN, KPNA4, KRT16, KRT24, KRT75, KRT78, KRTAP24-1, KRTAP5-6, KY, L1CAM, L3MBTL1, LAMTOR5, LDB1, LEO1, LEPROTL1, LGALS3BP, LGALS9, LGR6, LILRB1, LIN7A, LIN7C, LIN9, LITAF, LMO1, LMOD3, LPAR1, LRP2, LRRC26, LRRC8B, LRRC8D, LRRK2, LTC4S, LUM, LYN, MACF1, MAEL, MAGOH, MAK, MAML1, MAP2, MAP2K7, MAPK8IP1, MAPKAP1, MAPRE3, MBD2, MBD6, MBL2, MCCC2, MCM4, MCU, MDFI, MED12L, MED15, MED26, MEF2A, METAP1, MID1, MIF, MKI67, MKKS, MKS1, MLH1, MLKL, MLPH, MOV10, MPST, MRPL21, MRPL30, MRPL33, MRPL9, MRPS28, MSN, MSR1, MSRA, MSX1, MT-ATP6, MT-ND3, MTCH1, MTOR, MYBPC3, MYCBP2, MYD88, MYH10, MYH3, MYH9, MYO15A, MYO5B, MYO6, MYOT, MZB1, N4BP1, NALCN, NASP, NCALD, NCK1, NCOA2, NCOA3, NCOA6, NDFIP1, NDST4, NDUFA8, NDUFS5, NDUFV3, NECAP1, NECTIN2, NECTIN4, NEFL, NEK7, NELFA, NENF, NETO2, NFKB1, NFKBIB, NIBAN1, NIBAN2, NID2, NKIRAS1, NKX2-1, NLGN2, NLGN3, NLK, NLRC4, NLRP1, NLRP12, NLRX1, NME5, NNAT, NOL3, NOS2, NPBWR1, NPHP1, NPM1, NPPC, NPTN, NR0B1, NR1H2, NR2C1, NR2E1, NR4A3, NR5A1, NRCAM, NRIP2, NRROS, NSD2, NSMF, NSUN4, NT5E, NTF3, NTRK3, NTSR1, NUCLEOLIN, NUDCD3, NUDT19, NUP54, NUP62, NUP98, OBSL1, OPRM1, OR10D3, OR10H1, OR10J5, OR2H1, OR2T34, OR51E1, OR51T1, OR5L2, OR6P1, OR8B2, OSBPL11, OSBPL8, OSM, OSR1, OSTC, OTC, OTOS, OVCH2, OVOL2, OXSR1, P2RX4, P2RX7, P2RY4, P4HTM, PABPC3, PADI2, PAM, PAM16, PAN3, PAOX, PARN, PARP9, PATL1, PAXIP1, PCDHB10, PCDHB6, PCK1, PDCD6IP, PDE2A, PDE4D, PDE5A, PDE6H, PDE8B, PDGFB, PDGFRB, PDK2, PDS5B, PEF1, PEX13, PEX14, PEX5L, PFKFB2, PFKFB3, PFKL, PFN1, PGRMC1, PICK1, PIH1D1, PIK3C2G, PIK3CB, PIK3R1, PIK3R3, PITPNB, PITPNM2, PKD2, PLA2G2F, PLA2G3, PLA2G6, PLAAT4, PLAC8, PLCB1, PLEKHA4, PLK1, PLK3, PLPP6, PLSCR3, PLXNA4, PM20D1, PNLDC1, POGZ, POLDIP2, POM121, PON3, POP1, POR, POT1, POU4F1, POU5F2, PPEF1, PPIAL4C, PPP1R16A, PPP1R2B, PPP2R1A, PPP2R1B, PPP2R5B, PPP3CC, PPP3R1, PPT1, PRAMEF6, PRCP, PRDM2, PREX2, PRKAB2, PRKACA, PRKAG1, PRKCB, PRKCI, PRKDC, PRKG1, PRMT2, PRNP, PRR5L, PSIP1, PSMB9, PSMC1, PSMC2, PSMD12, PSMD3, PSMD8, PSMD9, PTAFR, PTH, PTK2B, PTPN11, PTPN2, PTPRN, PYHIN1, QPRT, RAB11FIP2, RAB17, RAB27A, RAB35, RAB38, RAB43, RAB6A, RABGEF1, RACGAP1, RAD17, RAF1, RAP1GAP2, RAPH1, RASSF10, RB1, RBBP7, RBMX, RECQL, RELA, RENBP, RET, RGCC, RHBDD3, RHBDF2, RHOA, RHOG, RHOQ, RIDA, RIF1, RILPL2, RIMS1, RIMS2, RIOX2, RNASE10, RNASEL, RNF149, RNF157, RNF19B, RNF215, RNF5, ROCK1, ROPN1L, ROR1, RPL29, RPL38, RPS26, RPS28, RPS3, RSAD2, RSRC1, RTEL1, RUFY4, RUNX1, RUNX3, RYR1, S100A12, SASS6, SAV1, SCAF8, SCARF1, SCD, SCN4A, SCN5A, SCN9A, SDC3, SDF4, SELENOK, SEMA3F, SEMA5A, SERGEF, SERPINA1, SERPINB13, SERPINB9, SERPINE1, SETDB1, SETMAR, SETX, SFN, SFRP2, SFTPA2, SFXN1, SGCG, SH2B1, SH3GL3, SHISA3, SHLD2, SHOX2, SIMC1, SIPA1L2, SIRT1, SIRT7, SIX1, SIX4, SLAIN2, SLC12A8, SLC13A4, SLC16A1, SLC19A1, SLC22A24, SLC23A1, SLC24A3, SLC25A11, SLC25A5, SLC25A6, SLC26A2, SLC27A1, SLC2A5, SLC30A8, SLC34A3, SLC35H1, SLC36A1, SLC38A10, SLC38A7, SLC43A2, SLC44A3, SLC4A5, SLC4A8, SLC52A2, SLC7A11, SLC8A2, SLC9A1, SLC9C1, SLF2, SLFN13, SLIRP, SLIT1, SLIT2, SMAD2, SMAD4, SMAD6, SMARCA2, SMARCAL1, SMARCB1, SMARCE1, SMG9, SMPD3, SMPX, SMUG1, SNCA, SNCG, SNTA1, SNX3, SNX30, SOAT1, SOBP, SOCS1, SOFU1, SORBS2, SOST, SOX2, SOX9, SP1, SPATA13, SPDYA, SPESP1, SPHK2, SPICE1, SPINK1, SPOCK3, SPRED1, SPTAN1, SPTBN1, SQSTM1, SRCIN1, SREBF1, SSTR5, ST3GAL4, ST6GALNAC5, ST8SIA6, STAC2, STAT1, STAT3, STAT5A, STIM2, STX3, STX8, SUCLA2, SUFU, SUMO2, SUSD2, SVBP, SYDE1, SYK, SYPL1, SYT1, SYT11, TACR1, TAF1, TAF3, TAF5, TAF5L, TAF7, TAMM41, TBX18, TCAF2, TDP1, TECR, TECRL, TELO2, TESC, TEX14, TF, TFB2M, TFF1, TFPT, TFRC, TGFA, TGFBR1, THBS2, THOC1, THUMPD2, TIAM2, TICRR, TIMELESS, TIPE2, TIPE3, TLR7, TMEM107, TMEM165, TMEM231, TMTC4, TNC, TNF, TNFSF11, TNFSF13, TNMD, TOP3B, TP53, TPCN2, TPM1, TPM3, TPRA1, TPX2, TRAPPC2, TRAPPC2L, TREM2, TRIM6, TRPM4, TRPV4, TSPAN7, TST, TTC21A, TTK, TTLL1, TTN, TTYH1, TUBA1A, TUBAL3, TWF2, TWNK, TXLNA, UBB, UBC, UCHL1, UGT1A4, UNC13A, UNC45B, UNC5A, UQCRC1, USP10, USP12, USP21, USP45, USP47, USP8, VAMP3, VAMP7, VAV1, VCL, VEGFB, VHL, VIP, VPS13C, VPS33B, VPS41, VSNL1, WASL, WDR48, WIZ, WNK1, WNT4, WNT7A, WNT7B, WRN, XBP1, XCL1, XPR1, XRCC5, YAP1, YTHDF2, YWHAQ, ZFYVE1, ZNF274, ZNF589, ZNF638, ZNF785, ZNF827, ZP2, ZWILCH

Column: mmc5.xlsx-h_all_v2022_1_Hs_symbols-Unnamed_169
Genes (1129): AACS, AASDH, ABAT, ABCB11, ABCB7, ABCC1, ABCC4, ABCD1, ABCG1, ABITRAM, ABL2, ACER2, ACKR4, ACOT9, ACTBL2, ACTN3, ADAM2, ADAM21, ADAMTS18, ADCY9, ADGRG1, ADH4, ADH5, ADORA3, ADRA2A, ADRA2C, ADRB2, AFMID, AGAP2, AGTR1, AGTR2, AHR, AIF1, AIMP2, AKAP5, AKR1B10, AKR1C1, AKR1C3, AKT1, AKT2, ALCAM, ALDH4A1, ALG9, ALPL, AMOT, ANAPC11, ANK2, ANKRD53, ANXA4, AP3B1, APEX1, APH1B, APOA5, APOE, AR, ARF6, ARHGAP11B, ARHGAP23, ARHGAP35, ARHGEF2, ARHGEF5, ARL11, ARL16, ARL8A, ARRDC3, ARSF, ASAP3, ATG9B, ATP1A4, ATP2A1, ATP2B3, ATP2B4, ATP5F1A, ATP5F1B, ATP5PF, ATP6V0D1, ATP6V1A, ATP6V1G2, AURKA, AURKB, AURKC, AXIN1, BABAM2, BACC1, BAD, BAG5, BAIAP2L2, BAZ1B, BBS1, BBS4, BCHE, BCL11A, BCL11B, BCL2, BCL2L2, BCR, BIN1, BIRC2, BLOC1S1, BLOC1S2, BMAL1, BMERB1, BMI1, BMPR1A, BMPR2, BOD1L1, BOD1L2, BPIFA1, BRMS1, BTD, BTG2, C15orf62, C3, C3orf38, C4B, C5AR2, C9orf72, CA4, CACNA1B, CACNA1E, CACNB3, CAMSAP3, CAPZA1, CASC3, CASP3, CASP8, CASQ1, CAT, CAV1, CBLIF, CBX4, CCL14, CCL17, CCL25, CCL3, CCL8, CCNA1, CCNA2, CCNB2, CCR3, CD109, CD180, CD1B, CD47, CD48, CD68, CD80, CDC14A, CDC26, CDC34, CDK12, CDT1, CEACAM1, CECR2, CELSR1, CEMIP2, CENPH, CEP112, CEP135, CEP97, CETN2, CFAP276, CFI, CHD8, CHMP2B, CHMP4B, CHMP5, CHMP7, CHP2, CHRDL1, CHRNA3, CHST6, CIMAP3, CKAP5, CKB, CLCN2, CLDN11, CLDN3, CLDN4, CLEC4G, CLIP3, CLTRN, CNOT6L, CNTF, COL16A1, COL27A1, COL2A1, COL5A1, COL7A1, COPS2, COQ4, COX7B, CPB2, CPEB3, CPS1, CPT1A, CREBBP, CRHR1, CRIM1, CRNKL1, CRY1, CSK, CSTF2, CSTF2T, CTBP1, CTBP2, CTDSPL2, CTNNB1, CTNNBIP1, CTSZ, CTTN, CTU1, CX3CL1, CX3CR1, CXCL11, CXCL12, CXCL9, CXCR1, CXCR4, CYB5R1, CYP17A1, CYP2B6, CYP2C9, CYP4F2, DAB1, DAB2IP, DAG1, DAGLB, DAPK3, DAPL1, DBNL, DCLK1, DCLRE1C, DCP1A, DDIT3, DDX39A, DDX6, DEFA1B, DEGS1, DES, DEUP1, DGAT2, DHFR, DHX15, DHX37, DIAPH1, DIO3, DIPK2A, DIRAS1, DLG3, DLL1, DMAP1, DNAH10, DNAI3, DNASE1L3, DNER, DNM2, DNMT3L, DOCK6, DOK3, DOT1L, DPT, DRD1, DRD3, DRD4, DSC3, DSG1, DTYMK, DUSP22, DVL1, DYNC2I2, DZANK1, ECE1, ECT2, EDA, EDN1, EEF1A2, EFEMP1, EFNB2, EID3, EIF2AK3, EIF2D, EIF3F, EIF3K, ELANE, ELAVL1, ELOVL3, ELOVL5, EMB, EMC2, EMP2, ENPP4, ENY2, EP300, EPHA1, EPHA3, EPHA5, EPHA8, EPHB2, EPRS1, ERC1, EREG, ERO1A, ESCO1, ESRRB, ETV3, ETV7, EXOC1, EXOC7, EXT2, EYA1, F2, F8A2, FAAH, FABP1, FABP7, FAM9B, FANCA, FBP1, FBXL8, FBXO5, FCER1A, FCGR2B, FCGR3A, FDFT1, FEZF2, FGA, FGD2, FGF13, FGF18, FGF2, FGF9, FGFR2, FILIP1, FJX1, FKBP8, FLT1, FLT4, FOLR1, FOLR2, FOXA2, FOXB1, FOXD1, FOXO3, FRAT1, FRG1, FSHB, FUS, FUT5, FXN, FXYD1, FYN, FZD7, FZR1, GABBR1, GABRA5, GABRG1, GAK, GALNT7, GAS6, GATA2, GATA4, GATA5, GBP4, GBP5, GCGR, GDF2, GET4, GFRA1, GGH, GHRL, GIMAP7, GIPR, GLS2, GMFG, GMNN, GNA14, GNA15, GNL1, GOLGA7, GOSR1, GPAM, GPI, GPM6A, GPR6, GPSM2, GPX4, GRAMD1B, GRIA1, GRIA2, GRIK3, GRIN2A, GRIP2, GRK6, GRM7, GSK3A, GSN, GSTZ1, GTF2F2, GZMM, H2AC13, H2BC1, H2BC14, H3-3B, H3C10, H3C11, H3C7, H4C2, HAAO, HACD2, HADHA, HAMP, HAUS8, HCRT, HCRTR1, HDAC1, HDAC2, HEATR3, HEBP1, HECTD1, HECW1, HELB, HERPUD1, HEXB, HFE, HIC1, HIP1R, HK3, HLA-A, HLA-DPA1, HLA-DQA1, HLA-DQA2, HLA-DQB1, HLA-DQB2, HLA-E, HMGA1, HMGB1, HNF4A, HOXA5, HOXA7, HOXB8, HOXB9, HPX, HRAS, HSP90AA1, HSPA5, HSPA9, HTATSF1, HTR2A, HTR2C, HTR3C, HTT, HYAL2, ID1, IDH1, IFNA10, IFNA7, IFNAR1, IFNB1, IFNG, IFT140, IFT81, IGF1, IGF2, IKBKB, IL11, IL12B, IL13, IL17C, IL18R1, IL18RAP, IL36G, IL4, IL6, IL6ST, ILDR2, IMPDH2, INPP5A, INPP5F, INPP5J, INPPL1, INSM1, INSR, INTU, IQGAP3, IQUB, IRAK1, IRF3, ISCU, ISG15, ITCH, ITGA10, ITGA2, ITGB1BP1, ITGB2, ITGB3, JAK1, JAK3, JPH4, JSRP1, JUND, KANK1, KCNA1, KCNC3, KCNE1, KCNE2, KCNG2, KCNJ12, KCNN2, KCNN4, KCNV2, KCTD6, KDM6B, KHDC3L, KIF13B, KIF18B, KIF2A, KIF5A, KIR3DL1, KIR3DL2, KIT, KLF4, KLF9, KLHDC10, KLHL1, KLHL12, KLHL21, KLHL27, KLK5, KLRC1, KLRD1, KMT5B, KNG1, KNSTRN, KPNA2, KPNB1, KREMEN1, KRT17, KRT74, KRT78, KRTAP27-1, KRTAP5-2, KSR1, KXD1, L3MBTL1, LAMA5, LAMB4, LAMP3, LAPTM4B, LATS1, LATS2, LBP, LCP1, LDHAL6A, LDHD, LEF1, LGALS3, LHX8, LIF, LILRA1, LIMD1, LIMS1, LIN28B, LINGO4, LIPG, LPIN3, LRP2, LRP5, LRRC55, LRRC8C, LRRK2, LRRTM1, LSM14A, LSM4, LYG1, LYN, LYPD3, LZTR1, MADD, MAGI2, MAN1A1, MAN2A2, MAP1LC3B, MAP2K7, MAP3K7, MAP6, MAPK8IP3, MAPKAPK3, MAPT, MARK1, MAST1, MBD4, MBTPS1, MCU, MDFI, MED30, MEF2C, MEGF8, MEPCE, MET, METTL21C, METTL23, METTL3, MFAP1, MFSD2A, MIEF1, MINAR1, MKKS, MLH1, MLLT6, MMP14, MMP9, MN1, MNAT1, MORC1, MOV10, MRPL1, MRPL15, MRPL27, MSTN, MSX2, MT-CO3, MT-ND4, MT3, MTARC2, MTFMT, MTHFD2L, MTM1, MTMR6, MTOR, MYBPH, MYEF2, MYH6, MYH9, MYLK2, MYO15A, MYO16, MYO18B, MYO1C, MYO9A, NABP2, NBN, NCAPH2, NCK1, NCK2, NCOA4, NCOR1, NCSTN, NDFIP1, NDUFA9, NDUFAF2, NDUFAF3, NDUFB9, NDUFS2, NETO1, NFKBIA, NFXL1, NHS, NKX6-2, NLRC4, NLRP1, NLRP6, NLRX1, NME1, NMUR2, NOBOX, NOCT, NODAL, NOG, NOL3, NOP10, NOP53, NOS3, NOTCH1, NOX4, NPHP4, NPTN, NPY1R, NPY2R, NR1H4, NR4A2, NRGN, NSD1, NTF4, NUDT16, NUMA1, NUP153, NXF2B, OAS1, OCLN, OLFM1, OLR1, OPRL1, OR10X1, OR12D2, OR1L3, OR2T10, OR51A4, OR56B4, OR5K1, OR6B3, OR7E24, OSBPL3, OVCH1, OXER1, P2RX5, P2RX7, P2RY1, P2RY6, PABPC1, PABPN1, PACS2, PAK1, PAMR1, PAPPA2, PARD3, PARN, PARP1, PARP9, PASK, PATL2, PBRM1, PCBP1, PCDH15, PCDHA7, PCDHB9, PCK1, PCNA, PDE3B, PDGFB, PDGFD, PDHA1, PDK4, PEAK3, PEAR1, PER1, PEX5, PEX5L, PF4, PFKFB4, PFKL, PFKM, PFN1, PFN2, PFN3, PGAP1, PGAP4, PGD, PHACTR1, PHB2, PHLPP1, PIAS4, PID1, PIK3AP1, PIK3C3, PIK3CB, PIK3CD, PIK3R2, PIKFYVE, PINK1, PKDCC, PLA2G10, PLA2G1B, PLA2G2C, PLA2G2D, PLA2G3, PLA2G4F, PLCG1, PLD3, PLEKHA5, PLEKHG3, PLK1, PLK3, PLPPR5, PLRG1, PLTP, PML, PNPO, POLB, POLE4, POLG2, POLK, POLR3E, POU4F2, PPAN, PPARA, PPARGC1B, PPBP, PPIA, PPID, PPM1A, PPP1R1C, PPP2R5B, PPP2R5E, PPP3CA, PPP3R1, PPP4R4, PPT1, PRDX2, PRDX6, PRG2, PRKAA1, PRKAG2, PRKAR1A, PRKCE, PRKD1, PRKDC, PRNP, PROX1, PRSS37, PRSS57, PSEN1, PSG9, PSMB5, PSMC3, PSMC6, PSMD12, PSMD13, PSMD5, PTAFR, PTGER4, PTGS2, PTH, PTK2, PTPN6, PTPRN2, PVR, RAB11A, RAB14, RAB23, RAB38, RAB44, RAB7B, RAB8B, RAC1, RAC2, RAD21, RAD23B, RAG1, RANBP2, RASGRP1, RBM28, RBP4, RBPJ, RC3H1, RCN3, RDH12, RDH13, RECK, REEP2, RELB, RET, REXO4, RFPL1, RGS12, RGS17, RHNO1, RHOQ, RHOU, RICTOR, RIF1, RIMS2, RING1, RIOX2, RIPK1, RLBP1, RNF138, RNF149, RNF180, RNF187, RNF212, RNF217, RNF6, ROCK1, ROCK2, ROPN1L, ROR2, ROS1, RPL36A, RPL7, RPN1, RPP40, RPS13, RPS27, RPS6KA1, RPS7, RPTOR, RPUSD3, RRAS, S100A13, SAA1, SAV1, SCAMP4, SCARB1, SCN10A, SCN3B, SCN4B, SCNN1D, SCRIB, SDE2, SEMA7A, SEPTIN2, SERINC3, SERP1, SERPINE2, SERPING1, SERPINI2, SF1, SF3A3, SF3B2, SFMBT2, SFTPB, SGIP1, SHC4, SHH, SHLD1, SIAH2, SIGLEC5, SIRT1, SLAMF7, SLC10A1, SLC23A2, SLC24A4, SLC25A12, SLC26A11, SLC2A1, SLC2A6, SLC30A1, SLC30A7, SLC32A1, SLC38A7, SLC39A14, SLC39A8, SLC3A2, SLC43A2, SLC44A2, SLC47A1, SLC47A2, SLC4A1, SLC51A, SLC5A7, SLC8A1, SLC9A6, SLIT3, SLX4, SMAD1, SMAD2, SMAD3, SMARCA4, SMARCB1, SMARCC1, SMARCC2, SMC5, SMCR8, SMOC2, SMPD3, SNAP29, SNRNP70, SNX6, SOCS3, SOD1, SOHLH2, SOS2, SOX15, SOX4, SOX9, SPATA19, SPC24, SPHK1, SPI1, SPNS2, SPP1, SPPL3, SPRED2, SPRY4, SPSB3, SPTBN5, SRC, SREBF2, SRI, SRSF1, SS18L2, ST14, ST3GAL2, ST8SIA3, STAT5B, STAT6, STC2, STEAP4, STK3, STMN1, STX4, STX7, STYXL2, SVIP, SYCP3, SYK, SYNJ2BP, SYT1, SYT4, SYT7, TAAR9, TAC1, TACR3, TADA1, TADA2B, TAF1, TAF15, TAF6, TAF9, TAOK1, TAOK2, TBC1D15, TBC1D22A, TBL3, TBX18, TBXT, TCF7L2, TEK, TENM4, TEX12, TFE3, TFRC, TGFB1, TGFBR3, THBS1, THOC1, THOP1, TICAM1, TIPARP, TKTL1, TLR2, TLX2, TMEM59, TMOD3, TNF, TNFAIP6, TNFRSF14, TNNC1, TOMM20, TOPBP1, TOX3, TP73, TPM4, TPX2, TRADD, TRAF6, TRAF7, TRAPPC6A, TRIM24, TRIM27, TRIM32, TRIM41, TRIM44, TRIM5, TRIM64, TRIML2, TRPC4AP, TRRAP, TSEN2, TTBK2, TTC36, TTLL4, TUBA3D, TUBB1, TUBB4A, TUBB6, TUBG1, UBB, UBR1, UBR4, UCHL1, UCK2, UCN, UGT1A1, UGT3A1, UHMK1, ULK2, UNC13A, UNG, UPF1, UPF2, UQCRC2, USP10, USP24, USP44, UVRAG, VAMP8, VAV2, VDR, VEGFA, VEGFC, VPS16, VPS37B, VTCN1, VWC2, VWF, WDR11, WFS1, WNT10B, WNT16, WNT3A, WNT4, WNT5A, WNT7A, XBP1, XCL1, XCR1, XIAP, XRCC1, YES1, YTHDC1, YWHAQ, ZBTB46, ZC3H12A, ZCCHC17, ZDHHC12, ZFPM1, ZNF276, ZNF277, ZNF513, ZNF580, ZNF688, ZNF746, ZNF830, ZP3, ZRSR2, ZWILCH, ZXDA

Column: mmc5.xlsx-h_all_v2022_1_Hs_symbols-Unnamed_170
Genes (1146): A1CF, A4GNT, AARSD1, ABCA1, ABCB7, ABCC3, ABHD12B, ABHD17A, ABL1, ABRAXAS1, ACAA1, ACER1, ACOD1, ACTB, ACTN3, ACVR2A, ACVRL1, ADAM15, ADAM20, ADAMTS3, ADAMTS5, ADAP2, ADCY8, ADGRE1, ADGRG1, ADIPOR1, ADM, ADORA1, ADORA2A, ADPGK, ADPRH, ADRA1A, AEN, AFAP1L2, AGRN, AGRP, AGT, AIFM1, AK9, AKT1, AKT2, ALDH1L2, ALDH2, ALDH3A2, ALDH4A1, ALKBH8, ALOX5, ALS2, AMER2, AMFR, ANAPC1, ANAPC2, ANGPT4, ANK3, ANKLE2, ANKRD23, ANPEP, ANXA1, ANXA3, ANXA5, ANXA6, ANXA8, AP1AR, AP3B1, AP3B2, APC, APLNR, APOA1, APOBEC1, APOD, APOE, APP, AQP1, AQP5, ARF1, ARG1, ARHGAP35, ARHGAP4, ARHGEF10, ARHGEF19, ARID1B, ARL2, ARPP19, ASAH1, ASB1, ASCL1, ASMT, ATG3, ATG9B, ATP1B2, ATP2A1, ATP2B4, ATP2C1, ATP2C2, ATP5F1A, ATP5F1D, ATP5MGL, ATP5PB, ATP6V0A1, ATP6V0C, ATP6V0D2, ATP6V0E2, ATP6V1G3, ATP8B4, ATRX, ATXN7L3, AURKB, AVP, AVPR1B, AXIN1, B4GALNT4, B4GALT6, BABAM2, BAIAP2L2, BAK1, BBS4, BCL2, BCL2A1, BCL6, BCL9L, BDKRB1, BFSP2, BGLAP, BGN, BIRC5, BLM, BLMH, BLOC1S6, BMI1, BMP1, BMPER, BMPR1B, BMPR2, BOK, BRAF, BRPF3, BTK, BTRC, BUB1, C1QA, C3AR1, C5, CA2, CA5A, CACNA1C, CACNA1F, CACNA1H, CACNB2, CACNB4, CADM4, CALHM1, CAPZA2, CAPZA3, CARD18, CARMIL2, CARTPT, CASP2, CASQ1, CASQ2, CBL, CCAR2, CCDC40, CCDC47, CCDC66, CCDC88A, CCKAR, CCL11, CCL15, CCL18, CCL5, CCN1, CCN2, CCNB1, CCND3, CCNE1, CCNH, CCR7, CD14, CD1C, CD1E, CD34, CD44, CD59, CD80, CD86, CDC14C, CDC42, CDC6, CDH1, CDK16, CDK5R2, CDK5RAP3, CEP120, CEP97, CFAP263, CFD, CHADL, CHCHD2, CHIA, CHMP4B, CHRNA9, CHRNB4, CHST7, CISH, CLCN3, CLDN17, CLDN18, CLDN3, CLDN4, CLPS, CLSTN3, CLTCL1, CLU, CNN2, CNTFR, CNTNAP1, COL17A1, COL3A1, COL5A1, CORT, COX11, COX20, COX6A1, CPEB2, CPT1B, CR1, CRACR2A, CREM, CRTAM, CRYM, CSK, CSNK1A1L, CTF1, CTNNB1, CTRL, CTSF, CTSK, CX3CL1, CXCL12, CXCL8, CXCR5, CYB5R1, CYP1B1, CYP26B1, CYP2C18, CYP2C19, CYP2F1, CYP4F12, CYP4Z1, CYRIB, DAAM2, DAB2, DACH2, DACT1, DAG1, DAP, DCAF13, DCD, DCN, DCST1, DCTN1, DCTN2, DDX39B, DEGS1, DENND2A, DHH, DHPS, DHX36, DIS3L2, DISC1, DLG1, DLX3, DMAP1, DMD, DMGDH, DNAH10, DNAJA1, DNAJB9, DNASE2, DOCK1, DOLPP1, DPH3, DRD2, DSCAM, DSCC1, DSP, DTNBP1, DTX3L, DUSP22, DUSP5, DUT, DVL1, DVL2, DZIP1, DZIP1L, E2F2, E2F8, EDA2R, EDEM1, EDN3, EDNRA, EDNRB, EEF1A1, EEF1AKMT2, EFNA1, EGF, EGFLAM, EGFR, EGR2, EHD4, EIF2AK3, EIF2AK4, EIF3H, EIF4A1, EIF4A3, EIF4ENIF1, ENG, EOLA1, EOMES, EPAS1, EPB41, EPB41L3, EPHA4, EPHA7, EPO, EPS8L3, ERBB2, ERC1, ERCC2, ERLEC1, ERN1, ESAM, ESPNL, ESR1, ETF1, EVPLL, EXD1, EXOC3, EXOC3L2, EXOSC3, EXOSC5, EXOSC9, EXT1, EZH2, F2R, F2RL1, F8A3, FAM169A, FAM3B, FAM9C, FANCC, FASTKD2, FBXL2, FBXO21, FBXO4, FBXO41, FBXO45, FBXO48, FBXW7, FCER1G, FCGR3A, FCN1, FDPS, FGB, FGF10, FGF12, FGF18, FGFR2, FGFR3, FKBP15, FKBP5, FLCN, FLNB, FLOT2, FLT4, FMN1, FMNL1, FMOD, FOXJ2, FOXL2, FOXN1, FOXP3, FRMD8, FSHR, FURIN, FUT1, FUT6, FXN, FXR2, FXYD3, FYCO1, FYN, FZD9, G6PC2, G6PD, GABARAP, GABRA6, GABRG2, GATA3, GATA4, GATM, GBA2, GBP5, GCH1, GCN1, GDI1, GHR, GIGYF2, GJA1, GJB2, GJD3, GLOD4, GNA13, GNAI1, GNG3, GNPAT, GOLGA2, GOLPH3L, GPER1, GPI, GPLD1, GPNMB, GRAMD1A, GRB2, GREM1, GRIA2, GRIK4, GRIN2B, GRIPAP1, GRK2, GRM8, GSK3A, GSK3B, GSTM4, GTF2H1, GTF2H2, H2AC11, H2AC15, H2AC20, H2AX, H2BC12, H2BC21, H2BC8, H2BC9, H3C2, HADHB, HAPLN1, HAT1, HAUS5, HAUS6, HDAC2, HDGF, HELQ, HEPHL1, HES1, HEXB, HFE, HGF, HIF1A, HIP1R, HJV, HLA-DPA1, HLA-DPB1, HLA-DQA2, HLA-DQB1, HLA-DQB2, HLA-DRA, HLX, HMGCR, HMGCS2, HNRNPA0, HNRNPLL, HOXA11, HOXA9, HOXB9, HOXC4, HPN, HRAS, HRG, HSD11B2, HSP90AB1, HTATSF1, HTR2C, HTR3C, HTR3D, HUS1, HYAL3, IDE, IDS, IFNA2, IFNA5, IFNA8, IFNE, IFNGR2, IFT172, IGL, IGSF8, IHH, IKBKE, IL12B, IL13, IL16, IL17B, IL18RAP, IL1A, IL1B, IL20RB, IL21, IL6, IL7, IL7R, IL9, ING4, INO80C, INPP5B, INSR, INSRR, IPO5, IQGAP3, IRGM, IRX2, ISG15, ISL1, ISLR2, ISOC1, ITCH, ITGAX, ITGB1, ITGB7, IVNS1ABP, JAG1, JAK2, JARID2, JUNB, KATNBL1, KCNA5, KCNC4, KCNE2, KCNF1, KCNG2, KCNH3, KCNJ13, KCNN3, KCNQ1, KCP, KCTD17, KIF11, KIF3C, KIF5B, KLF9, KLRC2, KMT2C, KMT2D, KNTC1, KPNA1, KPNA3, KRAS, KRIT1, KRT1, KRT31, KRTAP5-1, LAG3, LAMB1, LARP4B, LCAT, LCK, LCN1, LCN8, LCT, LDB2, LDHB, LEF1, LEMD2, LETMD1, LHCGR, LMOD2, LOXL3, LRP10, LRP2, LRP5, LRP6, LRRN3, LRRTM1, LSM5, LTC4S, LTF, LYN, LYPD6, MACROH2A1, MAFB, MAGI3, MAP2K3, MAP3K5, MAP4K4, MAPK1, MAPK8IP2, MAPKAPK5, MAPT, MARCHF2, MARCHF6, MARCHF7, MARK2, MARK3, MBD1, MBOAT4, MBTPS1, MC2R, MCM9, MEF2C, MEGF9, MEIKIN, METTL21C, MFSD12, MICAL1, MLST8, MLXIPL, MMD2, MNAT1, MNT, MOB3C, MORC2, MOS, MR1, MRAP, MRGBP, MRPL19, MRPL44, MRPS15, MS4A2, MSTN, MSX1, MT-ND4L, MTCL1, MTLN, MTM1, MTMR2, MTMR6, MTO1, MTREX, MTSS1, MTTP, MUC17, MYADM, MYCBP2, MYH1, MYH14, MYH7, MYL7, MYLK, MYO10, MYO1E, MYO5A, MYSM1, NAV2, NAXE, NBAS, NCK1, NDUFA10, NDUFA2, NECTIN2, NEDD1, NEDD4, NEDD9, NEFL, NEU4, NEUROG1, NF1, NFASC, NFAT5, NIN, NINL, NIPBL, NKG7, NKX2-5, NKX6-3, NLGN2, NLRC5, NLRP2B, NMB, NME2, NNT, NOCT, NOD2, NOL8, NOX5, NPAS4, NPNT, NPPA, NQO1, NR0B2, NR1D1, NR2E1, NR2F2, NR2F6, NR4A1, NRCAM, NRP1, NSF, NSMCE1, NT5M, NTNG1, NTRK1, NUP188, NUP205, NUP88, NUS1, NYX, OASL, ODAD4, OGDHL, OGT, OPRL1, OPRM1, OR10J5, OR10Z1, OR12D1, OR1L1, OR2M5, OR2T4, OR51A2, OR56A1, OR5H1, OR6C74, OR7C2, ORC1, OSBPL2, OTOF, OTULIN, OXT, P2RX1, P2RX4, P4HA2, PABPN1, PACSIN3, PAH, PAK3, PALLD, PALM, PAPPA, PAQR3, PARP1, PAWR, PAX6, PBX1, PCDHB8, PCDHGA8, PCDHGC5, PCLO, PCNA, PCYT2, PDC, PDCD10, PDCL3, PDE7A, PDGFRA, PDGFRB, PDHA2, PDK2, PDLIM4, PDZK1, PEG3, PF4, PFKL, PFKM, PFKP, PGF, PGLYRP1, PGR, PHB2, PHIP, PHOX2B, PHYH, PI4KA, PIAS1, PIAS4, PID1, PIK3C3, PIK3CA, PIK3CG, PIK3R2, PIP5K1A, PJVK, PKN1, PKNOX1, PLAUR, PLEKHO2, PLPPR4, PMEPA1, PML, PNLDC1, PNMT, PNP, PNPLA2, PNPLA8, POFUT4, POLB, POLDIP2, POLR2D, POLR2E, POLR2L, POLR3H, PPARG, PPIB, PPP1R10, PPP1R14D, PPP1R18, PPP2CA, PPP3R2, PRC1, PRCP, PREX1, PRKAA2, PRKAR1A, PRKAR2A, PRKCA, PRKD1, PRKD2, PRKN, PRPF19, PRPH2, PRSS37, PSMA7, PSMB8, PSMD1, PSMD9, PSRC1, PTCHD1, PTH, PTH1R, PTK2B, PTN, PTPN11, PTPN22, PTPN3, PTPRJ, PYGL, PYGO2, RAB19, RAB7A, RABEP1, RAC1, RAC2, RAC3, RAD51C, RAF1, RAN, RAP1A, RASGRP3, RBM10, RBM8A, RBPJ, RCC2, RCN3, RDH12, RECQL5, REST, REV3L, REXO1, RFLNB, RGS2, RGS7BP, RHEBL1, RHOT2, RIPK1, RIPK2, RMP64, RNASE13, RNASEH1, RNF144A, RNF169, RNF175, RNF19B, RNF215, RNF217, ROBO1, ROPN1B, ROR2, RORA, RPA1, RPL13, RPL23, RPL5, RPN2, RPS15A, RPS17, RPS19, RPS27A, RPS6KA1, RPS6KA3, RPS6KB1, RRN3, RSPO3, S100A10, S100A7, S1PR1, SAC3D1, SAFB2, SAMHD1, SAV1, SCFD1, SCN5A, SCNN1A, SCNN1B, SCP2, SDHAF2, SECTM1, SEH1L, SELENON, SELPLG, SEMA3E, SEMA5B, SEMA7A, SEPTIN7, SERPINA2, SERPINE1, SESTD1, SF3B5, SFTPC, SH2D1B, SH3RF1, SH3RF2, SHANK3, SHARPIN, SHC1, SHOX2, SHPK, SIAH3, SIPA1L1, SIRPA, SIRT7, SIX3, SIX4, SLC12A2, SLC12A5, SLC17A8, SLC1A1, SLC25A4, SLC27A6, SLC28A3, SLC35A2, SLC37A3, SLC39A1, SLC39A12, SLC39A5, SLC47A1, SLC4A4, SLC4A9, SLC51B, SLC5A1, SLC6A1, SLC6A6, SLC8A3, SMAD3, SMAD4, SMARCA2, SMARCB1, SMARCC2, SMARCD1, SMC4, SMIM22, SMO, SMPD4, SNAP25, SNAP47, SNRPB, SNRPD3, SNX1, SNX10, SNX5, SOD1, SOD2, SOX2, SOX6, SPATA16, SPIDR, SPSB4, SRD5A1, SREBF1, SRF, SRSF5, ST3GAL4, STAB1, STAB2, STAM2, STAP1, STAT6, STIL, STING1, STK11, STK26, STK3, STK4, STX18, STXBP4, STYX, SULF1, SULT1B1, SULT1C3, SYAP1, SYNJ1, SYNPO2L, SYT2, SYT4, SYT5, SYT7, TAAR1, TAB2, TACR1, TADA3, TAF10, TAF7, TAFA4, TAT, TCAF1, TCAP, TCL1A, TCP11, TDRKH, TECRL, TENM4, TERF2IP, TEX11, TEX15, TF, TFDP1, TFRC, TGFB1, TGFBR2, THOC3, THSD7A, TIAM1, TIMM50, TIPE3, TLCD3B, TLL1, TLR4, TLR8, TMEM150B, TMEM165, TMEM88, TMEM9, TMIGD2, TNF, TNFAIP3, TNFAIP6, TNFRSF11B, TNFRSF13B, TNFRSF13C, TNFSF4, TNFSF9, TNN, TOMM7, TOP1, TPD52, TPD52L1, TPP2, TPPP, TPST2, TPTE, TRAF4, TRAPPC4, TRAPPC6B, TRIAP1, TRIB2, TRIM27, TRIM39, TRIM46, TRIM71, TRPC5, TRUB2, TSLP, TSPAN12, TTN, TUBA1A, TUBAL3, TUBB4B, TUBB8B, TUBG1, TULP3, TVP23C, TXNRD1, TYROBP, TYSND1, UBAP2, UBASH3B, UBR5, UGT1A3, UGT2A3, UMOD, UMODL1, UNC50, UNC5B, UQCRFS1, USP16, USP33, UTP14A, VAMP2, VAMP3, VAMP4, VAMP7, VAV2, VCP, VEGFA, VMP1, VPS26A, VPS33B, VPS37D, VTA1, VTN, WDFY3, WDR19, WDR77, WDR91, WEE2, WFDC5, WIPF2, WNK3, WNT10B, WNT11, WNT16, WNT5A, WNT7A, WRNIP1, XCL1, XKR5, XKR6, YBX3, YY1, ZAP70, ZBTB46, ZBTB7A, ZC3H12A, ZCCHC3, ZDHHC21, ZEB1, ZFP36, ZFPM2, ZFYVE19, ZNF143, ZNF480, ZNF618, ZNF703, ZNF786, ZNF830, ZP3, ZW10
